Gene lists read by software from the paper's tables and supplementary files (Rummagene). Names were converted to human gene symbols, whatever the organism studied; row order is not kept.

Genes (835): INTS14, CASP2, SLC17A9, ADISSP, P2RY8, PHKG2, BATF, SFMBT1, PDE7B, STEAP3, NFE2, IRAG1, LILRA2, MTHFD1, NUP62, PRIMPOL, ZFP28, PAK1IP1, SMN2, UNC93B1, ALDH1L2, HGH1, AIFM3, TIMM21, FITM2, CHST14, MYO18A, MCRIP2, GTF3C6, NIPA2, MS4A6A, SELPLG, BATF3, ZNF621, MRPL46, FAM184A, KCMF1, MCOLN2, CCDC6, DNAJC19, PTPRE, SKP2, RFXAP, RMI2, EXOSC5, TCERG1, RIOK1, NUDC, ZBTB2, C19orf12, LIG3, LYL1, RNF4, MS4A4A, MTLN, HMBOX1, PPP1R3G, AKNA, LRRC26, CCR2, MRPS22, PPP1R14B, HDHD5, GUF1, SERPINB10, PDSS2, TMEM160, RELT, SIRPB1, SLC25A19, SLC24A1, NLE1, POLR1H, NSMAF, MICALL1, ATXN1, PPIF, ARPC1A, GABPB1, TRIM14, SPRYD7, NXF3, HYPK, RGS18, TRUB2, TACO1, GAREM2, MVB12A, ANKRD28, GEMIN4, PATL1, SMAD2, KCNA3, WDR77, RIPOR1, ZMYND11, CKAP4, HCST, SMG8, DENND3, SLC7A1, MRPL36, MT1F, MAPK6, PAQR4, DDX41, ECH1, IRAG2, DEFB1, METTL25, KLHL35, SNRNP40, ZNF764, SF3A3, COQ10B, WDR76, CEACAM6, PSPC1, CENPP, KCP, CRIP1, ATAD3A, MAPKAPK3, DNAJB9, NCOA6, ZNF346, ADGRG5, COL8A2, F13A1, CTDSP1, BOD1, RBM43, CTU2, XAF1, MAPK12, RPF2, ATXN2L, DHRS9, ARHGAP19, MTA1, ACSL5, AZU1, LGALS12, TCF3, RASGRP2, ZNF146, HAUS7, HCK, UBXN8, CSF3R, ST6GALNAC4, WIPF1, MRPL32, UBIAD1, SIGLEC14, TXNDC15, DENND1B, IGSF6, IGFBP4, FBXO38, ESCO2, MCM10, SMPD2, AHSA1, RWDD3, SORD, OSGEPL1, ENOPH1, FERMT3, ALG13, GRWD1, NXT1, TMEM126A, EML3, NOPCHAP1, SLC22A16, MYBPH, NCLN, STC2, TASL, ST3GAL4, CLTCL1, MRTO4, POLD1, HCCS, TOR1A, ISOC2, C2orf76, ARHGAP45, ZNF804A, SHQ1, TAGLN2, GNA15, LPAR4, PYROXD2, JADE2, IFRD2, CCR1, PNPT1, CARNMT1, ZMYND19, FAR2, TMEM229B, ARHGEF10, B3GNT7, SPNS3, TMEM170B, BCAT1, SLC29A1, GPX7, TPM4, LY6E, SERPINB8, ZNF354B, TRAF2, PSMD9, ZNF865, CXCR2, ARMCX4, TMEM185B, KCNMB1, DUSP7, ECHDC2, FKTN, LSM11, DDX20, MRPS26, ZNF813, ALG5, AKT2, TMEM222, CDC25A, ETV6, FXN, GRK2, SGPL1, AK4, GNPDA2, GPALPP1, ZNF524, ADGRA3, LILRB4, LRRC45, PMS2, ADCY3, DCLRE1B, CD320, VPS37C, PFN1, CMPK2, RNF167, SLC3A2, PEX26, RGS19, PEX5L, MANF, FASTK, MRPL19, ZNF536, TNNT1, BRIX1, TOE1, NAF1, DNLZ, LAMP5, HACE1, PSMG4, KCNE3, ITGA4, BCL2, TNPO2, PLAC8, NME1, CARD9, NEGR1, BTBD10, RBM19, ZNF808, LAT2, LACC1, LZIC, CCDC22, ABCA1, FNDC10, NEXN, MCM7, TSPAN32, GSTCD, RPP25, SMURF2, PLAU, MVD, C18orf54, PCDHB5, RPRD1B, IRAK1, SNRPF, NOC3L, SARS2, NBEAL2, KEAP1, FUOM, GOLGA5, RAC3, ABCC4, DAZAP1, RHOU, DCUN1D4, QDPR, PA2G4, CBS, JOSD1, TGM5, TMEM209, PGGHG, POLR3D, ZBTB7B, ZNF121, TPM2, CORO7-PAM16, YRDC, MRPL23, ZNF143, TEDC1, NME4, UBE2M, TMA16, UBL4A, FAM135A, RNF157, SLC66A1, P2RY2, KNOP1, LYSMD2, ARHGEF10L, ASPHD1, NME1-NME2, SOWAHD, ENG, ERLIN1, MRPS11, NOLC1, VSIR, CD68, PARP2, ST7, NCR3LG1, ZNF593, NBN, LAIR1, MTRR, IPCEF1, PYCR1, ADCY7, TMEM121, DPH2, DPH3, PSMB10, PTPN2, VIT, P2RY11, SMIM13, CCNE2, ZNF385A, ABCE1, CABLES2, TNFRSF14, FRMD4B, RNASEH2B, MYC, COMTD1, GRK6, MND1, HPDL, CTSG, TMC8, ALKBH8, MRPL17, BCL11A, CHI3L1, RNH1, BDH1, CHMP1A, OCRL, ACYP2, DAXX, TIMM10, IVD, SDC4, PTPRN2, TMEM109, VAMP8, MRPS34, C1orf35, ALYREF, APOBR, LSMEM2, MFSD1, MTURN, HYAL3, SLCO3A1, DXO, ZBTB46, VPS33A, MNDA, SLC12A9, ABCA2, SHFL, CCDC170, EMB, AMOTL1, SPOPL, GINS1, CERKL, CYB5R5, COX10, ZBTB47, NAGA, LONP1, RCN1, MEIOB, MRPL44, RBL1, MBTD1, IDNK, CACNA2D3, SLC39A14, CCDC15, POLR1G, KIF17, GAS6, TNFSF13B, NABP2, GALK1, PARVB, SCNM1, ACOT1, MBD3, PKNOX1, PINX1, LGALS9, ZNF875, NDRG2, MSMO1, RANBP1, CDC45, ZNF25, KIFBP, TRPM2, FES, SNRNP35, RFC2, SEL1L3, DCTPP1, DGLUCY, DGKZ, WNT2B, C1QBP, SLC7A11, MTMR11, MLLT6, MLH3, ALDH1B1, ZNF618, CCT5, ACSM3, MAP4K1, GAPT, TDRD3, C19orf25, FBXL19, SLA, LRRC8D, CBX7, CD84, NOC2L, MFNG, SLC43A3, ST6GALNAC2, MT1G, ALPK3, HOMER3, ACOT2, FARSA, ZNF335, SCFD2, CYSLTR1, COA6, UTP11, TLDC2, FTSJ1, E2F2, EDARADD, IRF8, MEST, RASSF1, WDR24, ZNF367, KCNAB2, CHRNB4, MVB12B, MMACHC, DCANP1, ALG8, DDX39A, NOP16, MTFP1, E2F8, PTPN7, LAS1L, ZNF550, ITPKB, CASKIN2, AP4M1, RET, TMEM140, OPA1, TMEM177, ZNF772, EVI2B, KCNK5, POU2F2, COL9A2, URB2, PIP5K1C, MCMBP, VARS1, CLPP, CD36, SRGN, S100A8, TIFAB, HSH2D, TET3, LGR4, SERPINB2, ARHGAP4, CRTC2, ST3GAL6, PPP1R27, CHCHD4, SPR, AGPAT5, STING1, FARSB, NOL4L, CDA, PDCD11, APH1A, TRIB3, XTBD1, ADAT2, MEF2D, MS4A7, FMNL1, KAT2A, HNRNPAB, NAGLU, TMT1B, NRROS, NR2C2AP, TIMCC, MX2, KIT, LST1, HLA-DRA, FRMD3, RNF138, RPAP1, TTC7A, POLR1F, IKBKE, DCPS, CEP41, WDR49, MTHFD1L, PHF8, TFAP4, SELENOI, POLA2, TMEM150A, PLCB2, MIF4GD, SLX9, PTPN22, MARVELD1, LIMK1, LARS1, JDP2, ZNF182, NPM3, GPR132, MEIOC, EHD4, TASOR2, TSFM, ATXN7L1, MRPL47, RARA, CERK, SPI1, EXO1, SORL1, NAA50, CTPS2, TSSC4, ITPA, BTK, HNF4G, GPR63, ACAA2, PGLS, ERVK3-1, CRAMP1, QRSL1, ST14, SPCS2, ISY1-RAB43, RELL2, OTULINL, CDK5R1, MRPL12, HIBADH, NUDCD1, SLC11A1, NUFIP1, MGST1, PRRG4, DOK2, RBM14, AIMP1, NFIC, ABCF2, EIF5AL1, UTP18, RRP15, JCAD, CLUH, DUSP3, MCM6, LSM7, SH3YL1, SMIM10, MS4A3, PLAGL2, ZSCAN20, UEVLD, DNAJC30, ARHGAP9, PPA2, SIRAL2, ZNF556, PPIL1, SLC25A10, SLC38A5, NUPR1, GCNT1, C8orf33, HCFC1R1, GSE1, RFXANK, TIPE2, TCEAL1, SCAMP1, TFEC, ACAD9, MYB, PIK3R5, RPAIN, S100A9, ERI2, ZNF692, SMARCAL1, GNL2, PAQR8, MLC1, PHF2, PRMT5, SLC7A7, SLC75A1, EMP3, ZNF689, DDIAS, CYBB, DLX1, ASPNAT, CSF1R, RNF103-CHMP3, CHERP, PCCA, PHF11, PARP3, PSTPIP2, NIPAL2, MIMS1, ZNF584, ABCB10, CLEC12A, MOSPD3, HDAC4, DHX37, MIIP, UBE2L6, TBC1D22A, GRAMD4, LY86, GPATCH4, SDF2L1, NKX6-1, ANKRD9, KIF22, KLF7, RABL3, AIF1, NFAM1, ATL3, KCNN4, UCK2, MED9, ZNF236, AKAP1, MTMR2, PKN3, NRG4, PAM16, SLC43A1, XPOT, SNUPN, LRG1, ALOX5AP, TRIM65, TBL1X, MOCOS, NAA25, B4GALT2, WDHD1, AMMECR1L, TMEM168, FERRY3, ZNF574, CYP46A1, E2F1, RPS6KA4, MRPL24, IL6R, UNG, PHF13, SREK1IP1, MCEMP1, KCNQ3, ACOX3, KIAA0930, SLC25A26, FCGR1A, TCEAL3, LZTS2, CNOT9, BEX1, LRFN4, RRS1, PES1, RHBDD3, MROH6, MRPL3, AEN, NFKBIE, EIF5A, RGS14, MXI1, GPR18, EAF2, SLC19A1, CUL9, ZDHHC6, POLR3G, PIK3R2, SLC39A8, ZDHHC3, PPAN, DHX35, ANKRD35, SNAPC5, PRTN3, UBASH3B, UTP14A, PAXIP1, PRELID1, MRPS12, BCKDK, ADM2, HDDC3, GALC, UTP25, UNK, TMEM214, CD93, FAM168A, TADA2B, ATP8B4, KIF1C, SFMBT2, ALG3, DTD1, TMUB1, ZZZ3, PSMC4, DRC8, GPR160, TSEN15, MAGOHB, SCMH1, ZNF850, SLC2A5, BUD13, UBE2Q2, TSPAN4, NCF2, BTG3, LRP8, ABHD14A, HAL, TGFB1I1, CSAD, WDR41, ZNF93, BYSL, DZANK1, SP1, CCNE1, PYCARD, PRMT6, TREM2, RRP1, TOMM40, RXRA
Column: pone.0189102.s001.xlsx-IBET151_downregulated_genes-S1_Table_Transcriptome_data
Caption: association rule of ± 10 kb from the transcription start site (Fig 3 and **S1 Table**)  Transcriptome and ChIPseq data.(XLSX)  Click here for additional data file

Genes (263): OGFRL1, ORC4, ZC3H6, CEP250, LRRFIP2, SIRT2, TES, PTTG1IP, CDKN1B, PPTC7, PIP4P2, F11R, TPBG, HK1, CPD, IFI27L2, ECT2, BORA, TPST2, SUPT5H, S100A10, SLC12A2, MTMR10, FKBP9, CCDC88A, NHERF1, ANO10, NXF1, PCED1A, TSC22D1, MCM9, TP53BP2, ENOX2, SYAP1, EXOC7, HSPA4L, NOTCH2, RANBP3, ZFAND6, PSAP, ZFC3H1, RNF141, WWC2, ATP8B2, HEXIM1, PAPSS1, UBE2H, JAK1, SLC35A3, CD53, RALGAPB, BEST1, PRUNE1, NOSIP, MKNK1, SNX6, SMARCD1, PIAS3, AFDN, NPTXR, TM2D3, PIF1, TNK2, IDI1, CTDSP2, CEBPB, NRIP3, NMT2, CCNH, SPPL2A, PNPLA8, CDC37L1, SENP2, PNKP, GALT, CIT, PIAS1, EAPP, MAPRE2, DCXR, RGL2, METTL14, SPTY2D1, STXBP5, CEP170B, CLSTN1, STAT2, MAPK8IP3, ZIC2, PPP1R21, DGKE, UBE2O, XPR1, DAB2, CPQ, TMEM230, FRYL, GINM1, NLK, ETFDH, ANXA1, SMAD4, CPNE3, LLGL2, GOLGB1, RBM15, PMPCB, FOXO3, TRAM2, CKB, CPLANE1, TSC22D2, USP11, SKIDA1, ITPR2, ADRB1, REPS1, HSDL2, ABI2, RBM38, DLGAP4, FNBP1, FAM234A, TNFRSF10B, CDKN1A, HOXA13, TXLNG, CTSV, ITSN1, PRKACA, ALKBH6, MAP1B, CTNNB1, NUP43, CTSB, FN3KRP, CHCHD7, TRIM33, CEP162, ZSWIM6, EPHX1, CCNG1, RTF2, CPE, SAT1, OSBPL2, PNPLA2, CDCA2, JUN, PPM1A, SH3BGRL3, GABARAPL2, NFE2L1, NBR1, IGBP1, TTI2, ERLEC1, ERV3-1, NUDT18, RAB6A, STX7, PCYOX1, GATAD2B, KCNN2, SPTAN1, CEP19, NQO1, PDZD11, SLC35B3, TMX4, ANKRD50, GM2A, BECN1, CCL16, SETD7, PLAGL1, STARD3NL, LUC7L, WBP2, MGAT4A, SNAP23, SLC30A5, GPS2, STAT1, MKNK2, BAG2, GCC2, TNIP2, FTH1, XPC, SOX4, ZEB1, MIEN1, CLIP1, TUBA1A, AAMDC, ZNF609, FYN, NEU1, SLC66A3, UNC119, PARP4, DELE1, LIPA, BRD10, SSBP2, ACSL1, MAGI3, SPTBN1, DNAJC1, EXOC1, SP140L, SESN1, IFI6, RALGAPA2, TXNIP, OPTN, BRD8, GLG1, USP40, PPP1R2, AHR, SNX1, STXBP3, SMAP1, RC3H2, MED18, D2HGDH, CADM1, CELSR2, RAB2B, RAB3IP, PHF21A, PAFAH1B1, PLOD1, C18orf32, FBXO33, USP53, ING2, OCIAD2, DAAM1, ALAD, HERC1, USP38, ANXA2R, COPS4, DHX8, VPS72, STIM2, MYO6, ITGAV, FAM3C, NEO1, SDCBP, CSTPP1, DGKH, ZNF518A, SFRP1, RANBP10, GRPEL1, VRK2, MTMR9, MXD4
Column: pone.0189102.s001.xlsx-IBET151_upregulated_genes-S1_Table_Transcriptome_data
Caption: association rule of ± 10 kb from the transcription start site (Fig 3 and **S1 Table**)  Transcriptome and ChIPseq data.(XLSX)  Click here for additional data file

Genes (754): LGALS12, COX7A2, KLF10, SORBS3, TBC1D20, C10orf95, ADGRA2, PRICKLE4, LITAF, ATP6V1C1, DCANP1, DENND1B, KLHDC3, ZNF695, MT2A, TLN1, MEF2D, CTDSP1, UBE2R2, COMMD3-BMI1, RPL30, SHOX2, SKIC2, EVL, PIGV, LYN, CKS1B, RBM4, TOR1AIP1, CEBPD, NAT9, NID1, SRP14, ZNF687, DNAJC15, PNRC1, TMEM123, WDR5, MANBA, ZFPL1, CAMK1, MRPL3, HR, RHOC, CACYBP, RSL24D1, TEDDM1, NUMB, B3GNT2, IRAK1BP1, WIPF1, ZAR1, SMARCA2, CYP7B1, AK9, FSCN1, SLC2A9, ARHGEF11, ZCCHC3, CHI3L1, UBASH3B, MOB3A, ELOC, DUSP3, SLC22A16, TMEM53, STXBP3, RNF5, TRAF3IP2, IL10, HLX, FYRD1, PRKDC, HTR1B, SLC22A15, IGF2BP2, GPANK1, PXT1, FKBP5, MTIF3, GFI1, FZD2, NFYA, DHX9, TXLNA, AGTRAP, RNF40, SFT2D3, ATF6B, GNPAT, SRRD, RABGGTA, TOP1MT, HPS6, CRTC2, CCM2, SORT1, TK2, GHRL, ADAP1, BRI3, VASP, NBPF1, C1orf56, DDX41, USF1, STUM, C6orf47, NCF2, POLR3C, SLC17A5, COMT, LTB4R, RNF181, EIF4EBP1, DCTN4, CAPN2, DOT1L, UNC119, SF3B6, ARPC4-TTLL3, MTMR11, YDJC, TM9SF4, ARPC5, SERPINB10, TIPE2, SEMA4A, CYB5R1, GGA2, PFKFB4, CKLF, DCK, TEX2, TOE1, UBL4B, HK3, ZNF251, CIAO1, PRDX3, SLC38A2, PRRC2A, ZNF688, TUBA4A, CYBC1, MSH5, MTX1, NSL1, GON4L, TYROBP, PPFIBP2, ABHD16A, PHETA2, TOR1AIP2, IL11RA, MEA1, SKIDA1, POLD4, FADS2, TMEM127, MEIG1, ATP1A1, PSMB4, GTF3A, FMNL1, ZBTB7B, EIF3E, NUP210L, S100A11, LCP2, YTHDF3, PYCR2, ZBTB5, SOBP, WDR6, PDF, NAPSA, LEFTY2, NEMP2, FCMR, MRPL55, ATP2B4, ZNF414, MGAT1, OGFRL1, ADAM9, CA2, PPM1J, NADK, LSM1, CLIC1, PRPF38B, HLA-DMA, NLRP3, GPR132, SUN2, MMP9, LTA, SLC20A2, MRPL9, AGER, FKBPL, KIF21B, TATDN3, PARP1, SLC27A3, TRAM2, TCP1, FCHO2, CDC14A, ZBTB9, VAMP5, ZC3H12D, CPT2, NCK2, CSRP1, ST3GAL1, AIF1, DDAH2, LRRFIP1, NIBAN3, PRUNE1, SETD7, TRIM25, MYC, HECTD3, AMPD2, PPIF, TAGLN2, UBE2D2, EDEM2, QSOX1, RXFP4, SLC68A1, OLIG1, STIM1, PARP10, FOXD1, FHL3, TRA2B, MINDY1, TNFRSF10B, FAF1, PGAM1, CSRNP1, TM2D2, NFKBID, GPSM3, CEP170, SLC25A15, KTI12, SLC25A24, ZNF250, APOM, COPS7B, USP7, HOOK3, SNX16, TMEM79, EXOSC3, FANK1, SFT2D2, FRS3, PYGO2, NRGN, DNAJC5B, AMD1, BAG4, CHST13, IRAK3, DGAT1, VLDLR, ORC1, CEP192, EHD1, RHOBTB2, SLC66A1, STK38, UBAC1, DENND3, POLR3GL, PBX2, AMIGO2, AIP, DYNLT4, PHGDH, SLC6A16, RPS20, BYSL, UBAP2L, H6PD, SLC9A5, FIG4, INTS7, PACC1, SLC16A1, RAB24, NDOR1, SF3B4, B3GALNT2, CERS2, PRDX6, APH1A, RRM2B, MLLT11, XPO7, GALT, CTSE, LAMTOR1, OAZ3, SH3BP1, AKAP1, CD82, CD109, PRDM1, SAFB, PLEC, NFE2, PTPN23, TOMM20, MTFR2, CDK19, MED13L, LRRC4, UCN2, NT5DC2, E2F7, S100A3, UROD, SGK3, TOR4A, PRSS36, RSRC1, SLC45A3, BRD4, GRINA, DPH7, H2BC26, SCAMP2, AKIRIN2, DMRTA2, TMEM203, S100A6, AKR7A2, SHISAL2A, ZYX, TNN, TRIM11, LY6G6F, HEATR1, TMEM25, PSMB8, TPM3, SUPT16H, FAM20B, ASF1A, AGPAT1, SHISA4, NFE2L1, VARS1, ARRB1, SEZ6L2, RRP12, GATAD2B, KDM4C, EIF4EBP3, PPOX, DXO, PUF60, ERI3, POFUT1, TMEM87B, WDR26, LEMD2, WARS1, HAUS6, VCPIP1, ATP5PB, NEK6, TXNIP, TRAF3IP3, WHR1, MIDEAS, SMDT1, PPP2R5A, NR1D1, THAP6, TLR5, CHD2, C1orf35, PDE6D, DEF6, FGL1, XPO5, LAMB3, ARID1A, UFSP1, ADGRL2, SCNM1, DR1, MTCH1, PCM1, B4GALT3, ST14, PMVK, VWA7, TP53I3, MGAT2, MEFV, RHOG, CTDSP2, ANKRD34A, DENND2D, DPAGT1, MDGA1, H2AC19, CALM2, RAB4A, AGT, DAZAP2, CDC73, REEP3, ARL4D, ABCA7, MYO1F, IBA57, RO60, PPIL4, CD300A, RHOU, HCST, HPS4, LOXL2, C1orf54, TCN2, YIPF1, HEYL, CASC3, PNISR, SLA, ERMP1, CITED2, CDCP2, CD52, UHMK1, MSL1, SF3A3, ZNF595, NCK1, GLUL, PEA15, RBM12B, BMI1, NR1H2, MYO1G, SCYL3, FOXP4, CNPY3, COQ2, IKBKE, NTPCR, C2CD2L, PMF1-BGLAP, NFX1, GNAT2, CD164, DGKG, PTTG1IP, KIF20A, TRIB1, PDE3B, EPN1, ACIN1, RPL35A, TDRD7, NECTIN4, PMPCA, LTAP1, MRPL24, ASH2L, RPRD2, DOCK8, ST6GALNAC6, SMARCC2, OARD1, LAX1, CIDEB, SH3BGRL3, CHRNA6, ARHGAP25, TMBIM1, HSP90AB1, FPR1, LIX1L, RPL36AL, THSD7A, VSIR, UQCRH, PRELID1, H3C15, BIN2, TOMM6, BIN3, GPAA1, S100A5, RRAGA, MCM4, SV2A, DIO1, TSTD1, USP32, BRD8, IVD, CBX8, PNPLA3, ABCF3, FBXO5, RNF122, CD37, FTH1, KANK1, CDCA5, LRIG2, AP1B1, ABCC1, TPCN1, SLC39A1, SRA1, COL12A1, CSNK2B, KCNJ1, RNF139, TRIM55, RELT, C10orf105, H3C14, LAPTM5, RPL5, UQCC2, NARF, MED20, JMJD1C, ASPM, RNF170, DOK2, OSTM1, TAP1, QSOX2, RFX5, NACA, RBBP5, RRP36, ABI3, ATXN7L3, EPB41L2, VEGFA, SCARB1, DOK3, C14orf119, RXRA, S100A4, ASPHD1, ANXA6, IL21R, LMLN, PLAGL2, FAAP100, SCCPDH, ZNF7, SP9, KLHDC8B, NELFE, BRD3, FHOD1, FOXD4, RPS9, TOMM5, ZBTB24, EXOSC4, TACC1, HBEGF, REEP4, SAFB2, PI4KB, TAGAP, COMMD3, OTX1, H2AC25, ZNF629, MADD, MAP1LC3B2, ZBED6, ZNF670, PLEKHO1, CYTH4, RAB31, ESCO2, DENND1A, CDKN2C, ADAR, ANXA9, TBCC, MOV10, LYSMD1, BMP8A, GPR61, MRPS18A, NUDT17, AP2M1, CTNNB1, MAPKBP1, POLH, ANKRD11, PCED1B, SLC10A4, CGN, C8orf44-SGK3, SMIM19, PTPN2, PHACTR2, DCPS, SIK3, ALDH9A1, PCYOX1L, SUMF1, DECR1, IRAG2, GABRR2, PDSS2, RAD54L, MLLT1, ARPC4, ACBD3, BROX, TXNRD2, SLC38A1, DNAAF2, SDCCAG8, COA6, ZNF124, B3GNT7, TADA3, ANKRD45, ENO1, PIPOX, UBXN11, SLC25A51, IZUMO4, RNF115, PNLDC1, SIGMAR1, SMG5, PLA2G15, SYNGR2, ZSCAN2, TPRN, TRMT1L, POMK, CC2D1B, LIN7A, FANCE, SYT11, ADIPOR1, THEMIS2, PSMA1, CAPN10, GLB1L, FCGR2A, DCLRE1C, PRPF38A, SELPLG, STING1, CS, AKR1A1, KCNN2, LY6G5B, CALU, CCL3, ACHE, SMIM3, FGD2, CDC5L, WBP4, DEGS1, SYNJ2, ATP1B1, NAGA, H2AX, STK16, ENTR1, HSH2D, RUNX1, RCL1, TEAD3, WDR77, DUSP6, TPT1, SHC1, C6orf120, ARHGEF2, GPBAR1, CHI3L2, DTL, MAK16, CTSB, AHNAK, CCR2, PSMB9, SQLE, MVB12B, AKAP8, CREG1, SLC38A12, KCTD20, CAT, GNGT2, NOL6, H2AC18, RALGDS, AARS2, RGL1, MRFAP1, UCHL5, JAK2, GLO1, ZC3H11A, FDFT1, DCAF10, EIF4G1, AIDA, NDRG1, HOXA10, JTB, MRPL18, UQCC5, PUM3, HOXA11, LRRC41, RUSC1, GPR183, TEC, WBP1L, LTB4R2, PIGC, PRPF6, CREB3L4, RCHY1, GRK6, CREB3, STT3A, IL12RB2, MLLT6, BCL2, MUTYH
Column: pone.0189102.s001.xlsx-ChIPseq_data-S1_Table_ChIPseq_data
Caption: association rule of ± 10 kb from the transcription start site (Fig 3 and **S1 Table**)  Transcriptome and ChIPseq data.(XLSX)  Click here for additional data file

Paper: PMC5730124
